Gene lists read by software from the paper's tables and supplementary files (Rummagene). Names were converted to human gene symbols, whatever the organism studied; row order is not kept.

Genes (6): CLU, CST3, CXCL8, IL6, IPO8, TIMP1
Column: 41598_2023_Article_45598.nxml--Gene
Caption: on our results, lilial is not toxic up to the 100 µM concentration (Table **7**)  Relative fold gene expression of hTERT-immortalized epithelial proximal tubular cells (RPTEC/TERT1) treated with 100 µM lilial or its metabolically activated form (lilial with S9)FoldHMOXTIMP1IPO8IL6CST3IL8CLU

Paper: PMC10613275
